Paper: PMC11161942
Gene lists read by software from the paper's tables and supplementary files (Rummagene). Names were converted to human gene symbols, whatever the organism studied; row order is not kept.

Column: 12944_2024_2163_MOESM2_ESM.xlsx-Table_S3-Unnamed_3; 12944_2024_2163_MOESM2_ESM.xlsx-Table_S6-Unnamed_1; 12944_2024_2163_MOESM2_ESM.xlsx-Table_S7-Table_S7_Association_of_genetically_proxied_drug_target_genes_with_risk_of_coronary_heart_disease; 12944_2024_2163_MOESM2_ESM.xlsx-Table_S9-Table_S9_Association_of_genetically_proxied_drug_target_genes_with_risk_of_atrial_fibrillation; 12944_2024_2163_MOESM2_ESM.xlsx-Table_S11-Unnamed_3; and 1 more
Genes (6): ANGPTL3, APOC3, HMGCR, LPA, NPC1L1, PCSK9

Column: 12944_2024_2163_MOESM2_ESM.xlsx-Table_S10-Table_S10_Statistical_power_estimates_for_drug-target_MR_analyses; 12944_2024_2163_MOESM2_ESM.xlsx-Table_S13-Table_S13_Heterogeneity_and_pleiotropy_tests_of_instrument_effects
Genes (7): ANGPTL3, APOC3, HMGCR, LPA, NPC1L1, PCSK9, TG
